Paper: PMC7327981
Gene lists read by software from the paper's tables and supplementary files (Rummagene). Names were converted to human gene symbols, whatever the organism studied; row order is not kept.

Column: mmc2.xlsx-OA-Unnamed_1
Caption: Multimedia component 2
Genes (44): MYH2, NAV3, ACTR1A, S100A6, TMT1A, CES1, HSPA6, ATP10D, HBB, HBA1, KRT6B, RAC1, COL6A3, MYH3, H2AC14, CALM3, PKHD1, KRT1, RAP1A, KIZ, TUBB, PRR23D2, MUC19, CRTAC1, SMC6, GSTM5, H2BC13, SAP130, SOWAHA, HNRNPA1L2, PPP1R3A, ERP44, H3C15, MYF6, H1-6, RAB5B, DMD, HNRNPH2, NEB, SLC25A6, RAB1B, CCDC38, MYH13, RPS3

Column: mmc2.xlsx-OA-Unnamed_3
Caption: Multimedia component 2
Genes (311): NEFM, OAT, SLC25A4, HNRNPF, RTN4, CDC42, ENO3, ANXA2, SLC25A11, RRAS, ATP5MK, ITGB4, AHCY, ALDH6A1, HSPA4, CS, CALB2, FTH1, NDUFV2, PPIA, BGN, DCN, PGAM1, HNRNPK, PPP2CA, RTN2, GAPDH, GNG2, TMED10, ACO2, HPRT1, SLC25A13, FABP4, GMFB, CSRP1, HSP90AB1, ABAT, HSP90AA1, LCP1, DLST, ATP1A3, ANXA1, LGALS1, GOT2, HSPE1, ACTB, RIT1, TTN, GNB1, VCL, VDAC1, PRDX1, PRDX6, NME2, H2AZ2, ANXA3, ATP2A1, ACTA2, HSP90B1, TPI1, IDH1, LUM, NID2, LDHB, P4HB, PHB1, MYH11, PYGM, PSMA5, ENO2, TLN1, PSMB3, SLC25A3, TPM3, MYL11, PPP2R1A, TXNDC5, UGGT1, UQCRC1, PITPNA, LAMA4, PRX, ALDOA, DLD, RAB11B, CYC1, SLC25A5, GNA14, ARF1, ACLY, ABHD14B, ATP5F1B, CNPY2, KPNB1, TAGLN, S100A10, PGK1, PSMB5, CAPZB, GANAB, SFN, RHOA, TPM4, YWHAE, IDH3A, NDUFV1, SLC25A12, PRDX5, DDAH2, PAFAH1B2, CLTC, RAB6B, PSMA4, PDLIM3, SEPTIN7, ATP5PO, SLC44A1, CANX, HK1, NCAM1, SPTBN1, ENO1, MYL1, ACTBL2, CALR, MDH1, UQCR10, ACADM, CACNA2D1, SDHA, VAT1L, RTN1, CASQ1, PGD, COPS3, PPIC, NEFL, HNRNPA2B1, ITGB1, KATNAL2, MAG, LDHA, DYNLL2, FKBP1A, RTN3, TAGLN2, ATP2A3, HSPA5, ITGA6, ATP5ME, YWHAH, ERP29, CRYAB, ACTN1, DAD1, COL6A2, PGRMC1, NDUFS1, PPP1CC, MAP1B, RAB7A, PDIA6, ATP1B1, LAMB2, MFAP4, CFL1, PSMA6, COL6A1, ATP1A1, LRP1, GPM6B, UQCRFS1, UBA52, ITGB6, OGN, ETFDH, SDHB, ACTN4, ANXA5, ACTC1, H4C1, PRDX3, UQCRC2, PSMB1, LAMA2, MRC2, PKM, DSTN, ACTA1, GPD2, MYH1, SLC44A2, TNNT3, FSCN1, YWHAQ, FBLN5, TPM1, S100A11, MT-CYB, GDI1, ITGA1, ACTN2, TUBA1B, ARHGDIA, CDH13, UCHL1, LAMB1, MYL6, ATP5F1A, NID1, CYCS, ANXA6, FLNA, CYB5A, ALDH2, COL14A1, GSTO1, UBA1, PSMB6, NDUFS2, GLOD4, MDH2, MBP, LAMP1, HYOU1, ARL3, VIM, SOD2, CA2, SRL, PRPH, GNB2, NDUFS3, CP, ALDH7A1, DPYSL3, GOT1, PSMA7, COXFA4, ITGAV, CD151, MYH7, CNP, FBN1, ATP5F1C, MPZ, CAV1, TALDO1, AOC3, HSPA9, ATP6V1A, ARL6IP5, ATP5PB, OGDH, YWHAG, DPYSL2, HDHD2, DES, GNAI1, GLUD1, ATP1A2, IMPA1, GNAI2, UQCRQ, VPS35, PSMB2, ATP5F1D, TPM2, DDAH1, RAB10, IDH2, TUBA1A, ACAA2, LAMC1, HSPA8, CKMT2, ANXA4, YWHAB, MYDGF, ACTG1, ATP5PD, SPTAN1, PEBP1, CISD1, CKB, TNNC2, SH3BGRL, MYH4, PSMA3, VCP, GLO1, FH, PLP1, ENTPD2, PSAP, GNAQ, HSPG2, CLCF1, CADM4, AKR1A1, OMP, SLC2A1, DDOST, VDAC3, SYPL2, PCYOX1L, IVD, PRDX4, PRELP, EPDR1, YWHAZ

Column: mmc2.xlsx-Retina-Unnamed_1
Caption: Multimedia component 2
Genes (102): VAPB, CCDC141, GLTP, H2BC12L, HNRNPA1L2, KRAS, RPS5, TMPRSS7, ADGRL2, PPCDC, KRT6B, GAREM2, G6PD, PIK3R2, RAP1A, DPYSL5, LIN7C, TUBB8, MUC19, H2BC13, CLTCL1, SRRM3, ENPEP, BNC1, H1-10, RTRAF, SRSF6, RAC1, GOSR1, AP2S1, ACTR3C, PRG2, NEB, JCHAIN, BPTF, AANAT, BPIFB1, PRKCA, HSPA6, AKR7L, SEMG1, DHFR2, CRTAC1, DMBT1, COTL1, KRT1, MTCL1, ATP1A2, IDH3B, SUCLG2, H2AC7, ENO3, RDH14, ATP12A, NME2, ATP6V0D2, LTF, H2BC21, SLC25A6, GUCY2D, H3C15, HSPA1B, SMC6, DDX3X, HBA1, ILK, MAGOH, SLC25A31, MYOG, SARDH, PCDHGA12, COL4A6, FAHD2A, UNC119B, RRAGC, H2AC25, ARRB1, MUC5B, TOP2A, DMD, SPG11, ACAA1, SNRPN, LYZ, MRTO4, IGL, GAPDHS, NBEAL2, PIGR, H2AC1, TUBB, HNRNPR, NCOR2, ADAMTS12, HABP2, SEMG2, CAMKV, HPCA, RAB5B, CKMT1A, HNRNPH3, S100A8

Column: mmc2.xlsx-Retina-Unnamed_3
Caption: Multimedia component 2
Genes (597): MAP1B, UBA1, PAFAH1B2, MATR3, PDE6B, RCVRN, PGD, IMMT, CAMK2B, SET, RAB10, PPIA, SNAP91, GLUL, CSE1L, CRYBB2, ERH, CKB, RHOT1, RPL13, HSPA8, AK1, GNAQ, COL4A3, RPS3A, ROGDI, USP5, ATP1A3, ILF2, RPL23A, FSCN1, SNRPF, RPS18, ACO2, SH3GL2, PAFAH1B3, MIF, VCP, NUCLEOLIN, CTBP2, NDUFV1, PSMD6, UBA52, EFTUD2, RPS26, COXFA4, ACTB, SNCB, HNRNPF, RAB18, ARF1, TALDO1, SLC1A3, DDX17, ERLIN2, DLD, H3C1, SF3B3, ENO2, TUBB3, DPYSL4, DLST, CFL1, CCT6A, EVPL, STXBP1, CCDC126, ATP5ME, UQCRFS1, CADM2, RTN1, CPLX4, PSMB5, EPB41L2, RBM39, TARDBP, RPS24, HACD3, TMX2, ATP2B1, PTGES3, VAT1L, SCGN, CRX, AP2B1, RPS10, PGK1, TIMM44, GNB5, LAMTOR4, SDHA, DDX5, RACK1, H3-3A, MPDU1, ATP6V1D, RAB3D, ATP1A1, PRDX5, ACAT1, RAB2A, GLUD1, HSP90AA1, PSMD11, RCN2, PARK7, IDH1, ABCA4, DYNLL2, HSPA12A, MSI1, LGALSL, GNAI2, SUCLG1, COL4A2, FARSA, RPS15A, GRK1, GNAT1, DMXL2, ATP6V1E1, ATP5PD, DDX1, CA2, PRDX4, MPP2, GNAO1, RTN3, AKR1A1, SLC25A13, TRA2A, GPM6A, SLC6A1, CYCS, HSPA4, NDUFS3, PKM, GNB2, MAPRE3, PPP1CC, STRBP, SFN, STX3, EIF3E, MSI2, CAPZB, CRYBA1, DEK, PRDX1, ATP1B2, MICOS10, HNRNPA2B1, COX6B1, SLC25A22, SLC25A4, HSPD1, CRMP1, ATP6V1A, EEF2, SUCLA2, DSTN, PPP1R7, UBE2N, NCAM2, TUFM, UGGT1, DNM1, COPA, EIF4A1, PRPH2, PGRMC1, PDIA6, DYNC1H1, CBX3, GPM6B, CADPS, RAB14, ATAD1, CDC42, RPS23, HNRNPH1, ARPC1A, ATP5PB, DYNC1LI1, SFXN5, TKT, PRDX3, ATP5F1C, TOMM70, HSPG2, GNG2, ACP1, RPL38, NPM1, SLC32A1, HSPA9, CALB2, ANP32E, RNPS1, PFKP, SYP, PDXP, SRSF1, CCT3, HSPA4L, PHB1, RPL10A, TNPO1, ARF5, PITPNA, FAIM, RARS2, MPC1, MYH10, PRKACA, TAGLN3, MYEF2, CALM3, ANXA1, HNRNPL, ALDH4A1, H2AZ2, ESD, RPL12, GAPDH, TUBB4B, RDH12, RPS8, CCT4, ABAT, CLTC, RPL31, RPS27, RPL9, ATP1B1, GSTM5, RPS6, ACTA1, C2CD2L, ATP6V1C1, IMPDH1, ALDOA, KIF5C, ENO1, MDH2, PSMD8, ARPC3, SLC1A2, CREBZF, FKBP1A, SLC3A2, AP3D1, TUBB6, ALDH1A1, ACO1, TPI1, DAD1, NDUFB8, KATNAL2, TUBB2A, MYO6, ELAVL1, HSPA1L, PSIP1, VMA21, SLC25A5, SV2A, CAND1, TUBA1A, VIM, DHX9, ACLY, NDUFS2, SYNGR1, GNAS, COPS4, TMEM33, TUBB4A, ACOT7, DPYSL2, SNRPD1, PSMA3, DDB1, PFKL, MDH1, HP1BP3, CAPZA2, CCT8, RHO, BBS1, SEC61B, ACSL6, AARS1, HPRT1, SLC25A11, WDR1, NDUFV2, PSMB3, ANXA5, RPS4X, ENOPH1, HNRNPA3, PCBP3, SKP1, PPP2R1A, API5, PYGM, PGM1, SRRM1, IPO5, PSMA2, ATP6V1B2, RS1, SYNJ1, SDHB, NOP58, SFPQ, CAMK2D, SNRPE, ATP5F1B, GUCY1B1, SNRPG, ACTR1B, PURA, CACNA2D2, OAT, UBE2L3, RPL35, INPP1, RAB6B, UQCRC1, NPEPPS, DNM3, RAB7A, H1-5, PEBP1, HNRNPU, TCP1, PTMS, NAP1L1, ALDOC, LSM5, H1-4, YWHAE, GLRX3, YWHAZ, H4C1, RHOA, CS, LMNB1, YWHAB, ARPC4, TMEM65, CCT7, RPL11, AUH, HNRNPC, TUBA4A, XPO1, TRIM28, CALR, GOT2, AP2A2, DPYSL3, VDAC1, CYFIP2, SLC2A1, HMGB2, ATP6V0A1, PSMC6, SRSF7, TFRC, GNB3, HK1, PSMB6, GLRX5, GPI, SNRPD3, CRYAB, RAB8A, IMPA1, YWHAG, YARS1, RAB11B, RPS7, VSNL1, HDHD2, RPL15, RAN, NDRG2, HMGB1, RPL30, ATP6V1G1, SEPTIN7, SF3B1, ACTN4, SAG, PTMA, RPL4, ETFA, PDHA1, SYT1, RPL22, ACTR1A, TPPP, SNAP25, SDHD, P4HB, NDUFA12, UQCRQ, RPS3, CCT2, VDAC2, SRSF3, HINT2, CADM1, HNRNPD, RPS20, SPTAN1, PRKAR2B, SNRPD2, IDH3G, CRYAA, CISD1, NDUFS1, RPN1, IDH3A, HSP90B1, PYGB, RPL18, ATP2A2, SLC25A3, HNRNPK, SV2B, TUBA1B, ATP6V1F, CP, UQCRC2, ATP5MK, PFN2, TOP2B, H2AC21, GOT1, ATP6V1H, ATP5PO, SRSF2, MYL6, CROCC, U2AF1L4, ARL6, GUK1, CYC1, DLAT, NSF, AGPAT3, CANX, ATP5F1A, PEA15, H1-0, RPL24, RPL18A, ALDH2, TUBB2B, LDHB, ACTBL2, VAMP2, UBA2, SOD2, PPME1, PRPSAP2, PSMA7, GDI2, KPNB1, PSAP, ATP5F1D, BANF1, HSPE1, VPS35, STX1B, FAM169A, GNA11, PRKAR2A, RPS13, LDHA, VDAC3, ARL3, PDIA3, GDI1, RPLP2, DGKE, FIS1, GANAB, GNB1, HIBADH, SYNCRIP, ATP6V0D1, HSPA5, HSP90AB1, UQCR10, FH, THOP1, NDUFA6, LSAMP, RLBP1, RPS16, RTN4, SNRNP200, PCBP2, PSMA4, GNAI1, PPIB, EIF5A, GNGT1, SLC12A5, RALA, GMFB, PSMD3, DNM2, COPS3, PSMC4, FASN, PDHB, ATP2B2, PTBP2, PFKM, YWHAQ, PSMB2, RAB3A, PDC, TMED10, OGDH, PSMD2, DDOST, IPO7, RPL7, RANBP1, ACAD9, PSMA6, MTX2, DDX39B, DDAH2, EEF1G, PCBP1, RPS2, PRPF8, NAPA, TSN, SLC25A12, AHCY, TULP1, PGAM1, ARL1, SH3BGRL2, AP1B1, SPTBN1, MACROH2A2, DNAJC5, NOP56, CCT5, RPL23, MYO5A, IER3IP1, RPL27, NDUFS8, COL4A1, MYH11, GLS, PSMD1, GLO1, EEF1A2, NDUFB7, RGS9, MACROH2A1, NPTN, PPP2CA, SEC22B, HK2, HNRNPM, PHB2, RAB1B, RPS9, HNRNPA0, YWHAH, CUL5, SEPTIN5, SFXN3, COX5A, CKAP4, PDE6A, NCAM1, PURB, RPL7A, PRDX6, ACTG1, HNRNPUL2, ANP32B, LRRC59
